Paper: PMC12515616
Source: Rummagene, which extracts columns of genes from supplementary tables. Genes are given as human symbols even where the study used another organism, and not in the table's order.

Column: fendo-16-1584618.nxml-Table_2-Mutations
Genes (6): BRAF CDKN2A NRAS RET TERT TP53

Column: fendo-16-1584618.nxml-Table_5-Characteristics
Genes (7): BRAF CDKN2A MMUT NRAS RET TERT TP53

Column: Table1.xlsx-SubTab1_Muts_Correlations_table-A; Table2.xlsx-SubTab2_Muts_Correlations_table-A
Genes (9): ATM BRAF BRCA2 CDKN2A NRAS PTEN RET TERT TP53

Column: Table1.xlsx-SubTab1_Muts_Correlations_table-B; Table2.xlsx-SubTab2_Muts_Correlations_table-B
Genes (9): ATM BRCA2 CDKN2A EP300 NRAS PTEN RET TERT TP53

Column: Table3.xlsx-Sheet1-Expression_of
Genes (67): ABCC8 ACADSB ACAT1 ACE ADRA2C AKR1C2 ALDH2 ALK ALOX5 AR AVPR1A BCHE BCL2 CA12 CA2 CA4 CACNA1H CACNA2D2 CARTPT CEACAM1 CHRM3 COL1A1 COL3A1 DPP4 EDNRB ESR1 FLT1 FLT4 GABRB2 GABRB3 GRIK2 GUCY1A2 HPSE HRH1 ICAM1 JUN KCNJ8 KCNK2 KCNQ1 KCNQ3 KDR KIT MAOB MET NPR1 NPR2 NPR3 PDE4C PDE5A PDE7B PDGFRA PPARG PRKCA PRKCE PTGS2 QPRT RAMP1 RARB RXRG RYR1 SCN4A SCN4B SCNN1B SNAP25 TPO TXNRD1 VEGFA

Column: Table4.xlsx-Sheet1-Expression_of
Genes (69): ABCC8 ACE ADRA2C AKR1C2 ALDH2 ALK ALOX5 AR AVPR1A BCHE BCL2 CA12 CA2 CA4 CACNA1H CACNA2D2 CARTPT CEACAM1 CHRM3 COL1A1 COL3A1 DPP4 EDNRB ESR1 FGFR3 FLT1 FLT4 GABRB2 GABRB3 GRIK2 GUCY1A2 HPSE HRH1 ICAM1 IL11RA JUN KCNJ8 KCNK2 KCNQ1 KCNQ3 KDR KIT LPL MAOB MET NPR1 NPR2 NPR3 PDE4C PDE5A PDE7B PDGFRA PPARG PRKCA PRKCE PTGS2 QPRT RAMP1 RARB RXRG RYR1 SCN4A SCN4B SCNN1B SNAP25 TPO TXNRD1 VEGFA VWF
